Gene lists read by software from the paper's tables and supplementary files (Rummagene). Names were converted to human gene symbols, whatever the organism studied; row order is not kept.

Genes (620): ABCB7 ACO2 ACOT1 ACOT4 ACOT9 ACVR2B ACVRL1 ADAM10 ADAM11 ADAM12 ADAMTS13 ADAMTS4 ADAMTSL4 ADCYAP1 ADIPOR1 ADORA1 ADORA2A ADRA1A ADRA2A ADRA2B ADRA2C ADRB1 ADRB2 ADSS2 AFAP1L2 AFF4 AGER AGGF1 AGO1 AGPAT1 AGXT AHR AHSG AIFM2 AIFM3 AIMP1 AKAP3 AKAP4 AKR7A2 AKT1 AKT1S1 ALAS2 ALB ALDH1A3 ALDH1L1 ALDH3A1 ALDH5A1 ALDH9A1 ALG1 ALG2 ALG6 ALOX15 AMBP AMPD3 AMPH ANAPC11 ANAPC4 ANG ANGPTL3 ANKRD27 ANLN ANXA4 ANXA5 AOC3 AP1G1 AP1M2 AP3M1 APBA1 APBB1 APC APEX1 API5 APLP1 APOA1 APOA2 APOA4 APOC2 APOE APOF APPBP2 AQP2 ARAP3 ARF6 ARFGEF2 ARG1 ARHGDIB ARHGEF10L ARHGEF11 ARHGEF2 ARID5B ARIH1 ARNT2 ASL ASPA ATF4 ATF6 ATF7IP ATM ATP2A2 ATP6AP2 ATP6V0A4 ATP6V0B ATP6V0C ATP6V1B1 ATP6V1F ATP7A ATP7B ATP8B1 ATRIP AUH AURKAIP1 AZU1 B3GALT2 B3GNT5 B4GALT4 BAG1 BAIAP3 BANF1 BAX BCCIP BCL10 BCL2L10 BCL3 BCL6 BCLAF1 BIN3 BIRC5 BLM BMAL1 BMP6 BMPR1B BNIP3L BNIPL BOLL BRSK1 BRSK2 BSN BTG4 C5AR1 CACNA1D CADM1 CALCA CAMKK2 CANX CAPN9 CAPNS1 CARD10 CARD8 CARTPT CASP1 CASP8 CASR CAV1 CBL CBY1 CCDC88C CCKBR CCL17 CCL5 CCND2 CCNG2 CCNK CCR2 CCR9 CCT3 CD1D CD3E CD4 CD40LG CD47 CD79A CD80 CD81 CDC23 CDC42EP1 CDC42EP2 CDC42EP5 CDH1 CDH13 CDHR2 CDK10 CDK5 CDKN2B CDKN2C CDO1 CDSN CDT1 CEBPG CEL CEP250 CFHR1 CHEK1 CHMP1A CHRNB2 CHST11 CHST4 CIAO3 CIDEA CIDEB CLDN19 CLIC4 CLN6 COASY COL13A1 COL4A3 COL4A4 COLQ COPS3 COPZ1 CORIN COX15 CPA2 CPOX CPSF1 CPT1B CRB1 CREBBP CREBZF CRTAM CSF1 CSGALNACT1 CSN2 CSTF2 CSTF3 CTBP1 CTDNEP1 CTPS1 CX3CL1 CXCR4 CYCS CYFIP1 CYP11A1 DAP3 DAXX DAZL DDAH1 DEDD2 DEFB1 DEFB127 DFFB DGKE DHCR24 DHX16 DKC1 DLX2 DMPK DNAJC1 DNM1 DNM1L DNMT3A DPM1 DPM2 DPYSL5 DUSP8 DUSP9 E2F6 ECE2 ECH1 EDA2R EDF1 EGFL8 EGFR EHMT1 EID2 EIF1AX EIF2AK1 EIF2AK3 EIF2B1 EIF2B2 EIF2B3 EIF2B4 EIF2B5 EIF5A ELANE ELF4 ELMO1 ELOB ENDOU ENSA ENTPD4 EPM2A EPS8 ERC1 ERCC1 ERCC4 ERCC6 ERCC8 EREG ESPL1 ETNK1 ETS1 EXO1 EXT1 EXTL2 EZR F10 F13A1 F13B FADS1 FAF1 FBXO7 FECH FEZ2 FGD1 FGD4 FGD5 FLNA FMOD FNTB FOXL2 FOXN3 FOXP3 FSHR FURIN FYN GAP43 GAPDHS GATAD2A GCH1 GCK GCLC GCNT3 GEMIN6 GFI1B GHRL GHSR GLA GLI2 GLMN GMPS GNAQ GNS GOSR2 GRIN2B GRK6 GRM4 GSK3B GSTZ1 GTF2E1 GTF2I GYPC GYS2 H1-7 HCLS1 HCRTR2 HDAC11 HIPK2 HNMT HRH3 HTATIP2 ICOSLG ID3 IFI16 IFI6 IFNAR2 IFNK IFRD1 IGF1R IKBKB IL12A IL12B IL18 IL1RAPL1 IL21 IL2RB IL3 IL4 IL5 IMPA1 INHA INHBA INS INSR ITCH KAT6A KAT6B KCNA5 KCNE1 KCNIP1 KHDRBS1 KIF11 KIF23 KLK8 KNG1 KPNB1 KRT19 LAMTOR5 LARGE1 LAX1 LCAT LEFTY2 LIF LIG3 LIN7A LMO4 LRPPRC LTA4H LYN M6PR MAD2L1 MAFA MALT1 MAP3K7 MAP3K9 MAP4K1 MAPK12 MATK MAZ MBIP MBL2 MDFI MDM2 ME1 MED14 MED30 MFN2 MIA3 MICA MID1IP1 MSH6 MTA2 MYH9 MYOM1 NAA50 NAE1 NAGK NAGPA NAPG NASP NCBP2 NCK1 NCK2 NDC80 NDE1 NDUFS1 NF1 NF2 NFAM1 NFKBIE NFKBIL1 NHEJ1 NHERF4 NLRC4 NLRP12 NLRP3 NOD2 NOLC1 NOP14 NPC1 NRDC NRXN1 NUDT4 NUP133 NUSAP1 OAZ1 OGT OLA1 OPN1SW OPN4 ORM2 OXSM PAFAH1B1 PARD6B PCBP4 PCDHB16 PDE6B PDSS2 PEX19 PGGT1B PGLS PGLYRP4 PI4K2A PICK1 PIGA PKD1 PLCE1 PLG PLOD1 PMAIP1 PNPLA3 POLA1 POLD1 POLR3H POP1 PPARA PPARGC1A PPOX PPP1R8 PPP1R9B PPT1 PRKACG PSEN1 PSEN2 PSENEN PTHLH PYDC1 PYGM RAB2A RAC1 RAD21 RAD51 RAD9A RALBP1 RASA1 RBP2 RCC1 RDH11 REG3A RGS1 RHO RIPPLY2 RP1 RSF1 RTN4 RTP4 SAA1 SASS6 SCAMP2 SCEL SCG2 SCN7A SDHA SERPINF1 SERPINI1 SET SGPL1 SHH SHROOM2 SIRPG SIRT6 SLC13A4 SLC16A1 SLC16A10 SLC16A8 SLC1A3 SLC22A5 SLC25A14 SLC25A15 SLC2A4 SLC31A2 SLC7A9 SLIT2 SLU7 SMAD2 SMARCA5 SMARCE1 SMCP SMTN SNAPIN SOCS1 SOCS5 SOD1 SOD2 SORBS3 SPI1 SPINK5 SPRR2D SRGN SRSF12 SSR1 ST3GAL6 ST8SIA3 STMN1 STX12 SUPT16H TAF3 TAOK3 TARBP2 TAS2R43 TBX2 TGFA TGFB1 TGFB2 THY1 TIMM50 TJP1 TLN2 TLR4 TLR7 TLR8 TMED10 TMSB4Y TNFRSF1A TNFSF12 TNFSF13 TNFSF15 TNIP1 TNNT2 TNP1 TNPO1 TONSL TOP2A TP53 TPD52L1 TPP1 TRAF2 TRIM28 TRIP6 TRNT1 TSC1 TSPO TSSK6 TTK UBE2N UBE2V2 UGCG UGP2 UGT1A1 UHMK1 UMPS UPK3A USH2A VCP VIP XRRA1 YJU2B YKT6 YWHAG ZFYVE16 ZNF675
Column: pone.0123047.s004.xlsx-Table_S3_C5_BP_trt_5_-_trt_0-Unnamed_19
Caption: Romer Biological Process gene set analysis comparing 5 mg/kg morphine (trt5) to control (trt0).(XLSX)  Click here for additional data file

Genes (589): ABCB8 ACOT1 ACOT12 ACOT9 ACOX3 ACVRL1 ADAM22 ADAMTS1 ADAMTS13 ADAMTSL4 ADAP2 ADIPOR2 ADM ADORA1 ADORA2B ADRA2B ADRA2C ADRB1 ADRB2 ADRB3 AFF4 AGER AGGF1 AGPAT1 AGPAT2 AGT AGTR2 AHR AHSG AIF1 AIFM1 AIFM3 AKAP4 AKT1 AKT1S1 AKTIP ALAS2 ALDH1L1 ALDH2 ALDH4A1 ALDH5A1 ALG5 ALG8 ALK ALOX12 ALOX15 ALOX5AP AMIGO1 ANAPC2 ANAPC5 ANG ANGPTL3 ANKRD27 ANXA5 AP1G1 AP1M2 AP1S1 AP2S1 AP3B1 AP3S1 AP3S2 APBB1 APBB2 APC API5 APOA2 APOA5 APOF APOL2 APOL3 APTX AQP3 ARAP1 ARCN1 ARF6 ARFIP1 ARG1 ARHGAP1 ARHGDIA ARHGEF10L ARHGEF17 ARID1A ARPP19 ASH1L ASL ASMTL ASRGL1 ATF6 ATF7IP ATM ATN1 ATP2C1 ATP5IF1 ATP6V0A2 ATP6V0C ATP6V0E1 ATP6V1B1 ATP7A ATP7B ATP8A2 ATR ATRX AUH AVPR1A AXIN1 AZU1 B3GALT4 BACE2 BAG4 BBC3 BCAR1 BCL10 BCL6 BCLAF1 BCOR BID BIRC2 BMAL1 BMP1 BMP10 BMP6 BNIP3 BOLL BPTF BPY2 BRCA1 BRSK1 BSN BTG4 BTRC BUB1 CACNA1B CACNA1F CACNA2D1 CALCR CAMK2A CANX CAP1 CAPRIN2 CARD11 CARD9 CARTPT CASP8 CBL CBLC CC2D1A CCKAR CCKBR CCL11 CCL18 CCL8 CCM2 CCND3 CCNT1 CCT4 CD160 CD24 CD40LG CD47 CD7 CD74 CD79A CD81 CD9 CDA CDC123 CDC23 CDC25C CDC42EP2 CDC42EP5 CDC45 CDCA5 CDH13 CDK11A CDK2 CDK5 CDK5R1 CDK5RAP1 CDK6 CDKN1A CDKN2C CDKN2D CEBPG CENPF CEP57 CFHR1 CHEK2 CHRM1 CHST12 CHST5 CIAO3 CIDEA CIRSR CITED2 CLASP1 CLCF1 CLDN2 CLEC4M CLEC7A COL17A1 COQ2 CPOX CPSF3 CSGALNACT2 CSRP3 CSTF3 CTBP2 CUL1 CWC15 CXCR4 CYB5R2 CYCS CYP11B2 CYP46A1 DAPK1 DAXX DAZ1 DBF4 DBNL DDAH1 DDAH2 DDB2 DEFB103A DEFB118 DERL1 DFFA DHCR7 DHX38 DIABLO DLG1 DMBT1 DMBX1 DNAJC1 DNMT3B DOP1A DPH3 DPM1 DPM2 DPM3 DPYSL5 DUSP9 DYRK3 EBI3 ECHS1 EDA EDA2R EEF1E1 EGFR EGLN1 EID1 EID2 EIF1 EIF1B EIF2AK1 EIF2AK3 EIF2B2 EIF2B3 EIF2B4 EIF2B5 EIF3A ELK1 ENOX2 EP300 EPYC ERBB2 ERBIN ERCC2 ERCC8 EREG ETF1 EXO1 EYA2 EZH2 F10 F12 F13B F2 FADS1 FBXW7 FCGR1A FECH FEZ1 FGD1 FGD2 FGD5 FGD6 FIGNL1 FIS1 FLNA FMOD FNTA FOLR1 FOXL2 FOXO3 FOXP3 FSCN1 FSHR FYB1 FYRD1 GAA GAMT GCGR GCHFR GCK GCLC GCLM GCNT4 GDF9 GEMIN7 GFPT1 GHRL GHSR GLCE GLI2 GLMN GML GMNN GMPS GNE GOPC GPAA1 GPR143 GPS1 GRIN2C GRM8 GSK3B GSN GTF2E2 GTF3C4 GTPBP4 GUSB HAT1 HCFC1 HDAC2 HDAC4 HELLS HFE HGD HMGB1 IFI6 IFNK IFRD1 IGF2 IGFBP3 IKBKB IKBKG IL10 IL11 IL12A IL12B IL17F IL18 IL2 IL21 IL27 IL31RA IL4 INCENP INHA INHBA INHBB IP6K1 IRAK1 IZUMO1 JMY KAT6B KAT8 KCNA6 KCNE5 KCNIP2 KCNMB2 KCNMB4 KEL KHDRBS1 KIF2C KLK8 LAMC1 LAMTOR5 LARGE1 LATS1 LEP LMTK2 LMX1B LPAR2 LYN MAD2L2 MAL MAP1S MAP3K11 MAP3K7 MAP4K1 MAP4K5 MAPK8IP1 MBIP MBNL1 MC4R MDFI MDM4 ME1 ME3 MED1 MED16 MED4 MEST MICB MIF MMP9 MON2 MRE11 MSTO1 MYH11 NAGK NAP1L1 NBN NCK1 NCK2 NCKIPSD NCR1 NDE1 NDP NDUFS3 NEBL NECTIN1 NF1 NF2 NFAM1 NFKBIL1 NHEJ1 NKX2-6 NLGN1 NLRC4 NLRP12 NLRP2 NLRP3 NMUR1 NOD1 NOP14 NOP56 NOTCH4 NPM1 NPM2 NR1H4 NRXN3 NTHL1 NUDT4 NUP160 NUSAP1 OAZ2 OLA1 OPN4 OPTN OSM PAK1 PAM PCBP4 PCDHB10 PCDHB2 PCYT1B PDCD7 PDF PDIA2 PER1 PEX2 PF4 PGAM2 PI4KA PIGA PIGB PIGU PIKFYVE PITPNM1 PLCE1 PML PNP POLR3K POP4 PPARD PPARG PPP1R12B PPT1 PRG3 PRKCI PSEN2 PSENEN PTEN PTPRC PURA PYCARD RAB3GAP1 RAC1 RAD17 RAD21 RAD50 RAD51B RASA1 RDH11 RDH12 RGS3 RHOB RNASE2 RP1 RRAGA S100A11 SAG SCAMP3 SCN9A SDHB SEC22A SEPSECS SERPINF1 SET SFN SFTPD SIGIRR SIRPG SLC16A10 SLC17A1 SLC18A1 SLC1A4 SLC2A5 SLC35A3 SLC39A2 SLC46A1 SMAD2 SMAD3 SMARCE1 SNCAIP SNRPD1 SOD1 SORBS1 SOX15 SPHK1 SPINK5 SPRR1A SPRR2D SPRR2E SREBF1 SRSF5 SSR2 ST6GALNAC4 ST8SIA4 ST8SIA5 STARD3 STIM1 STUB1 SUPT16H SURF1 TAS1R1 TAS2R5 TBX1 TBX3 TGFB2 TGM3 TIMELESS TKTL1 TLN1 TLR3 TLR7 TLR8 TLR9 TMPRSS3 TMSB4Y TNFSF12 TNFSF13 TNP1 TONSL TOP2A TOPORS TP53 TPD52L1 TPPP TRAF6 TRAF7 TRIM28 TSC1 TSPO TSSK6 TUBE1 TUBG1 UBB UBE2N UBE3C UCN2 UGCG VCL XPO6 YKT6 YWHAH ZFYVE9
Column: pone.0123047.s004.xlsx-Table_S3_C5_BP_trt_5_-_trt_0-Unnamed_20
Caption: Romer Biological Process gene set analysis comparing 5 mg/kg morphine (trt5) to control (trt0).(XLSX)  Click here for additional data file

Genes (565): ABCC1 ACOT12 ACOT2 ACOX2 ADAM23 ADAMTSL4 ADAP1 ADAR ADIG ADIPOR1 ADORA2A ADORA2B ADORA3 ADPRH ADRA2C ADRB1 ADRB2 ADRB3 AEBP1 AGPAT2 AGT AGTR1 AHR AHSA1 AHSG AIF1 AIFM2 AIMP1 AKT1 AKT3 ALB ALDH3B1 ALDH5A1 ALDH9A1 ALDOA ALG6 ALK ALOX15B ALOX5AP ALS2 AMH AMPH ANAPC4 ANG ANGPTL3 ANGPTL4 ANKRD27 ANOS1 ANP32A ANXA1 AP1M2 AP1S1 AP2S1 AP3B1 AP3D1 APBA1 APBB2 APC2 APH1A API5 APOA4 APOE AQP4 ARAP1 ARFIP1 ARFIP2 ARHGAP27 ARHGAP35 ARHGDIA ARHGEF11 ARHGEF2 ARL4D ARNT2 ASF1A ASH2L ASL ASMTL ASNS ASPA ATF4 ATF7IP ATM ATP11B ATP2C1 ATP5IF1 ATP6V0A4 ATP6V0E1 ATP6V1C1 ATP7B ATR ATRIP ATXN1 ATXN3 ATXN7 AVPR1A AVPR1B AVPR2 AZU1 B3GALT5 B3GNT5 BAAT BACE2 BAIAP2 BAX BCAR1 BCL10 BCL2 BCL2L10 BCOR BIK BLVRA BMP1 BMP10 BMP2 BMP4 BMPR1B BNIP3L BRCA1 BRCA2 BRD2 BST2 BTRC BUB1 BUB1B C5 CACNA1B CACNA1E CACNB3 CADM1 CALR CAMP CAP1 CAP2 CARD11 CARD14 CARD8 CARTPT CASP1 CASR CC2D1A CCDC88A CCKBR CCL11 CCL14 CCL19 CCNH CCNT2 CCT6A CD19 CD24 CD276 CD3E CD40 CD47 CD7 CD79A CD80 CDA CDC20 CDC25C CDC42 CDC42EP4 CDC6 CDH1 CDH13 CDK11B CDK13 CDK5 CDK5R1 CDK5RAP1 CDKN1B CDKN2A CDKN2D CDKN3 CEBPG CENPE CERK CETP CFHR1 CHRM2 CHRNA1 CHRNA7 CHST13 CHST6 CIAO3 CIDEA CKLF CLASP2 CLCF1 CLDN20 CLEC7A CMPK1 CNTN4 COL13A1 COL1A1 COQ3 CPAP CPT1A CRIPTO CRTAM CTBP1 CUL2 CWC15 CXCR6 CYFIP1 CYP1B1 DAXX DAZL DBNL DCT DDAH2 DDO DDX19B DDX20 DEDD2 DEFB127 DERL2 DFFB DGKD DHRS2 DHX8 DIABLO DKC1 DMBT1 DOP1B DPH3 DPM1 DPM2 DPM3 DSCAML1 DYNLRB1 ECH1 ECM2 EDA2R EGF EGFR EGLN1 EID2 EIF1AX EIF2A EIF2AK3 EIF2B3 EIF2B4 EIF2B5 EIF3C EIF4A3 ELL3 ENO1 EP300 EPC1 EPM2A ERAP2 ERC1 ERCC3 EREG ERO1A ETS1 EXT1 F12 F13A1 F2 F2R FARP2 FBN1 FCGRT FCN1 FDPS FECH FEN1 FEZ2 FGD2 FGD4 FGD6 FGF8 FNTA FOXH1 FOXL2 FOXP3 FRZB FSCN2 FYB1 GATM GCGR GCK GCLC GCLM GEMIN8 GFPT2 GHRL GHSR GLA GLI1 GLI3 GLUD1 GNPDA1 GP1BA GPAA1 GPAT4 GPR143 GPS1 GPS2 GPX1 GPX3 GRM4 GTF2F1 GTPBP4 GUK1 GYG2 GYPC GZMA H1-7 HACL1 HCLS1 HCRTR1 HDAC3 HDAC5 HFE HK1 HMGB1 HMGCR HPD HPS4 HS3ST3B1 HTATSF1 HUS1 ICMT IFNK IGFBP3 IGHMBP2 IKBKG IL10 IL12A IL18 IL18BP IL20 IL21 IL27 IL4 IL5 IL6 IL7 INHA INHBA INSR INTS11 IP6K2 IRAK3 ITLN1 JMY KAT8 KCNAB1 KCNE2 KCNH1 KCNMB2 KCNMB3 KDM4A KIF25 LAT2 LATS1 LCK LDB1 LEFTY2 LEPR LIF LIG4 LIPA MALT1 MAP1S MAP3K10 MAP3K13 MAP4K5 MAP7 MAPK8IP2 MAZ MBP MDFI MED12 MED17 MFN2 MIA3 MSH4 MUC5AC MXI1 MYEF2 MYH10 MYH9 MYO1A MYOZ1 NAP1L2 NBN NCK2 NDUFS4 NEBL NECTIN2 NEFL NEK11 NEU3 NF1 NFE2L1 NFKBIE NLGN1 NLRP1 NLRP12 NLRP3 NMUR1 NMUR2 NOD2 NOP56 NOP58 NOTCH4 NPM1 NPY NTM NUP107 NUSAP1 OGG1 OPHN1 PAM PARD3 PBRM1 PCDHB11 PCDHB3 PDC PDIA3 PDS5B PEMT PER2 PEX14 PEX26 PFKL PGGT1B PI4KB PIGB PIGC PKDREJ PLCE1 PML PPAT PPT1 PRC1 PRDX3 PREX1 PRG3 PROK2 PRUNE2 PSENEN PTGDS PTPA PTPRC PYCR1 PYDC1 RAB14 RAB3GAP2 RAC1 RAD17 RAD50 RAD51 RAD51D RAD9A RALBP1 RAMP1 RARS1 RASA1 RCC1 RDH12 RERE RETSAT RGS4 RHO RNASE3 RTP3 SAA1 SAC3D1 SART1 SCAP SCG5 SCNN1A SDHC SEC22B SECTM1 SELENOS SERGEF SFTPB SFTPD SHH SHROOM2 SIGIRR SIRT1 SLC16A2 SLC17A5 SLC17A7 SLC18A2 SLC1A5 SLC2A8 SLC35A3 SLC40A1 SLC9A1 SLIT2 SMAD3 SMAD4 SMPX SNAP23 SNAPC2 SNRPD2 SOCS1 SOD1 SORBS3 SPHK1 SPRR1B SPRR2E SPRR2F SRD5A2 SRSF6 SST ST6GALNAC6 STAB1 STEAP2 STUB1 STX16 SUPT16H SYK SYN3 SYT1 TAF1 TAMM41 TARBP2 TAS1R2 TBX1 TBX3 TBXT TCN1 TGFB2 TGM2 THRAP3 TIPIN TJP1 TLN2 TLR7 TLR8 TLR9 TMSB4Y TNFSF15 TNP1 TONSL TOPORS TP53 TP63 TPD52 TPD52L1 TRAF2 TRAM1 TRIM15 TRNAU1AP TRPC3 TTF2 UAP1 UGCG UGT8 UPK1A UQCRB USE1 VAPB XPO7 YBX3 ZNF675
Column: pone.0123047.s004.xlsx-Table_S3_C5_BP_trt_5_-_trt_0-Unnamed_21
Caption: Romer Biological Process gene set analysis comparing 5 mg/kg morphine (trt5) to control (trt0).(XLSX)  Click here for additional data file

Genes (538): ABCC2 ACOT2 ACOT4 ACOX3 ADAMTS4 ADCY7 ADIG ADIPOR2 ADORA1 ADORA3 ADPRH ADRA1A ADRB1 ADRB2 ADRB3 AGA AGT AGTR2 AHSG AIF1 AIFM1 AIFM3 AIMP1 AKT3 AKTIP ALDH3B2 ALDOA ALDOB ALG8 ALOX12 ALOX15 ALS2CL ALX1 AMHR2 AMIGO1 ANAPC5 ANG ANGPTL3 ANK1 ANKRD1 ANP32A AOAH AOC2 AOC3 AP1G1 AP2S1 AP3B1 AP3B2 AP3D1 AP3M1 APC APCS APH1A APOA1 APOA2 APOBEC3F APP APPBP2 AQP5 ARAP1 ARAP3 ARF6 ARHGAP1 ARHGAP29 ARHGAP35 ARHGDIA ARHGEF10L ARID1A ARIH1 ARPC1A ASMTL ASNS ASPA ASRGL1 ATF4 ATF5 ATG4A ATM ATP5IF1 ATP6AP2 ATP6V1B1 ATP6V1C1 ATP6V1E1 ATRX AURKA AVEN AVPR1A AVPR1B B3GALT6 B3GNT5 B4GALT7 BAAT BACE2 BCAR1 BCCIP BCL10 BCL2 BCL2L10 BCL3 BEST1 BMAL1 BMP2 BMP4 BMP6 BNIP3 BNIPL BOLL BPTF BRAF BRD7 BTG2 BUB1B BUD31 C2 C5AR1 CACNA1E CACNB4 CADM3 CALCA CALY CAP2 CASP8 CAV1 CBLB CCL2 CCL22 CCM2 CCNA1 CCNA2 CCND1 CCT6B CD24 CD28 CD300C CD40 CD7 CD74 CD79A CD80 CD81 CDC20 CDC23 CDC25A CDC42 CDC42EP5 CDC6 CDH13 CDHR2 CDK5R1 CDK6 CDK7 CDKN1A CDKN1B CDKN2A CDKN2B CDKN2D CDKN3 CEL CENPH CEP290 CERS1 CFHR1 CFLAR CHMP1A CHRNA7 CHST15 CHST7 CIDEA CIDEB CIT CKAP5 CLCN5 CLDN22 CMPK1 COG2 COL4A2 COL4A4 COL5A2 COQ7 CPSF6 CPT1B CRHR1 CRIPTO CRTAM CTBP2 CTCF CTNS CUL1 CUL3 CX3CL1 CXCL8 CXCR2 CYFIP1 CYP24A1 DDO DDX20 DDX25 DDX39A DEDD DEK DFFA DHRS3 DMBT1 DMP1 DNAI2 DPM2 DPM3 DTX1 DUOX1 DUSP16 DUT EBI3 ECE2 ECHS1 EDEM1 EDF1 EFTUD2 EGF EGFR EGLN2 EIF1B EIF2AK3 EIF2B4 EIF2B5 EIF3D EIF4A3 EIF5A ELANE ENG EPAS1 EPC1 EPGN ERC1 ERCC4 ERCC6 ERGIC1 ETNK1 F13A1 F13B F2 F2R F2RL2 FADS1 FAH FAM3D FASTKD4 FBLN5 FCN2 FDXR FEZ1 FGD4 FGD5 FGF12 FGF16 FLT1 FNTB FOS FOXL2 FOXO3 FTCD FTO FURIN FYN GAB1 GCGR GCLM GDF10 GDNF GHRL GHSR GLA GLCE GLI2 GLI3 GLMN GLUD2 GPAT4 GPS2 GPX1 GRM5 GSK3B GTF2F2 GYS2 GZMA GZMB HADHB HCLS1 HCRTR2 HDAC1 HDAC4 HDAC7 HELLS HGS HIF1A HIPK2 HNRNPA1 HPRT1 HS3ST5 HSD17B3 HSP90AA1 HUWE1 HVCN1 HYAL4 IFNL1 IGF2R IKBKB IL12A IL12B IL18BP IL20 IL21 IL22RA2 IL27 IL4 IL6 IL7 IL9 IMPA1 INHA INHBA INHBB INS IP6K3 IPO5 IQCB1 IRAG2 IRS1 ISOC2 ITGB2 KCNAB3 KCNG2 KCNH1 KCNMB3 KCNMB4 KDM4A KLK8 KPTN KRT19 LAMB1 LARGE1 LATS1 LAX1 LCAT LCK LCMT1 LDLR LDLRAP1 LIMA1 LIPC LIPE MAFB MAP3K11 MAP3K12 MAP3K13 MAP7 MAPK8IP3 MARK2 MDFI MDFIC MED1 MED13 MED24 MFNG MIS12 MMS19 MSH5 MTMR3 MYH11 MYH6 MYH9 NAE1 NAP1L3 NBN NCBP2 NCK1 NDUFS1 NECTIN3 NF1 NF2 NFAM1 NFE2L1 NFKBIL1 NIN NLRP2 NLRP3 NMUR2 NOD2 NOP58 NOS2 NPFF NPM2 NPPB NPY NRCAM NSMAF NUP133 NUP85 OCA2 OPA1 OPCML OSM OTX2 PACSIN3 PCBP4 PCDHB13 PCDHB4 PCSK9 PDCD4 PDE6B PDPN PDS5B PEX14 PEX3 PFKM PHF5A PI4K2A PIGA PIGC PIGF PLCB2 POLG POLR1G POP4 PRC1 PRG3 PRKCQ PTGDS PTGES3 PTPRC PYDC1 PYGB RAB26 RAB35 RAC1 RAD51 RAD51B RAD52 RAD9A RAE1 RALBP1 RASA1 RB1 RBBP4 RETSAT RGN RGS11 RNASE6 RP1 RTP4 RUNX1 S100A11 S100B SAC3D1 SASS6 SCG2 SCNN1D SDHD SEC22C SELENOS SFN SIRT4 SLA2 SLC16A3 SLC17A7 SLC18A3 SLC1A6 SLC26A2 SLC35A1 SLC5A7 SLC9A7 SLIT2 SMC1A SNAP23 SNAP25 SNAPC3 SNX6 SOCS1 SOCS5 SOD1 SPACA3 SPHK1 SPRED1 SPRR2F SPRR2G SRGN SRI SRPK2 SRSF9 SSTR1 ST8SIA1 STAT1 STEAP2 SYN3 SYT1 TAOK2 TARBP2 TAS1R2 TAS1R3 TBX3 TBX5 TCN2 TGFB1 TGFB2 TGM1 TGM3 THY1 TIMELESS TIMM17A TLE5 TLN1 TLR8 TMPRSS11D TMSB4Y TNK2 TNNI3 TNP1 TOPORS TP63 TPD52L1 TPRA1 TRAF6 TRIAP1 TRPS1 TSC1 TSFM TSPYL2 TTF2 UAP1 UNC119 UPF1 UPK1B UQCRC1 USH1C VCL WASF1 WNT1 YJU2B ZFYVE16
Column: pone.0123047.s004.xlsx-Table_S3_C5_BP_trt_5_-_trt_0-Unnamed_22
Caption: Romer Biological Process gene set analysis comparing 5 mg/kg morphine (trt5) to control (trt0).(XLSX)  Click here for additional data file

Genes (527): ABCC3 ACOT4 ACOT7 ADAP2 ADCYAP1 ADGRB1 ADIPOR1 ADORA1 ADRA1A ADRA1D ADRB2 ADRB3 AFF2 AGA AGER AGO1 AGPS AGRN AGT AIF1 AIFM2 AIFM3 AIMP1 AK5 AKAP3 AKAP5 AKR1C2 AKTIP ALB ALDOA ALDOB ALDOC ALK ALOX15B ALOX5AP ALS2 ALX1 AMFR AMIGO1 AMOT ANG ANKRD7 ANLN ANOS1 ANXA1 AOC3 AP1G1 AP1M2 AP3B2 AP3D1 AP3M1 AP3S2 APBA1 APBB1 APC APC2 APLP1 APOA2 APOA4 APOBEC3G APOE APOM AQP6 ARAP3 ARCN1 ARF6 ARHGAP27 ARHGAP35 ARHGAP4 ARHGEF10L ARHGEF11 ARID4A ARNT2 ARPC4 ARPP19 ASNS ASPA ASPRV1 ASRGL1 ATF4 ATF5 ATF6 ATG4B ATM ATOX1 ATP6V1E1 ATP6V1F ATR ATXN3 AURKA AVEN AVPR1A AVPR1B B3GNT8 BACE2 BAG1 BAIAP3 BAK1 BCAT1 BCL10 BCL2 BCL2A1 BCL2L2 BCL3 BCL6 BDKRB1 BDKRB2 BIRC5 BMP1 BMP4 BMP6 BMPR1B BNIP3 BPTF BRCA1 BRD8 BTD BTG1 BTRC C5AR1 CACNA1H CALCA CALCR CALY CAMKK2 CAMP CANT1 CAPG CAPRIN2 CARTPT CC2D1A CCDC88A CCKAR CCL11 CCL20 CCL4 CCL8 CCNA1 CCND2 CCNO CCT6B CCT7 CD24 CD276 CD28 CD3E CD5L CD79A CD81 CDC23 CDC25C CDC37 CDC7 CDH13 CDK11A CDK6 CDKN1B CDKN1C CDKN2AIP CDKN2B CEBPG CEL CELA3A CERS5 CETP CFLAR CHAF1A CHFR CHIT1 CHRNA7 CHST3 CHST8 CIRBP CITED2 CLASP1 CLCF1 CLCNKA CLDN23 CNTN4 COASY COG3 COL4A2 COL4A3 COL5A3 COL7A1 CRHR1 CRIPTO CRNKL1 CRTAM CRYAA CTNS CTPS1 CUL1 CUL2 CUL4A CUX1 CXCL12 CXCR6 CXXC5 CYP46A1 CYP4F11 CYTH1 DAZ1 DCSTAMP DDX39A DEDD2 DERL1 DFFB DHPS DHRS9 DHX15 DLG1 DPM3 DPYSL5 DRD1 DSPP DUOX2 DUSP2 DYRK2 EBI3 EDNRA EGF EGFR EGLN1 EGLN2 EGR2 EIF2A EIF2AK4 EIF2B5 EIF3E EIF5A ELANE ENPP7 EP300 EPC1 ERCC2 ERCC5 ERCC8 EREG ERGIC2 F13B F2 F2R F2RL2 F2RL3 FADS1 FBXL4 FECH FEZ2 FGD1 FGD5 FGD6 FGF2 FLNA FMOD FOSB FOXP3 FSHB GAD1 GATA2 GATA4 GATAD2A GCLC GDF15 GEMIN2 GHRL GHSR GIPR GLA GLI2 GLMN GMNN GMPS GNB3 GOPC GPAA1 GPI GRB2 GRM6 GRM8 GSK3B GTF2H2 GTF2I GYG2 GZMB HAO1 HCLS1 HDAC10 HDAC5 HDAC9 HEBP1 HEXIM1 HIP1 HIPK2 HPSE HS3ST3B1 HS6ST1 HSD11B2 HSP90AB1 HTATIP2 HTR2C IDO1 IFI6 IFNG IFNL1 IGF1R IGFBP3 IL12A IL12B IL27 IL3 IL4 IL7 IL7R INHA INHBA INHBB INS IPO5 IRF4 IRS2 ISG15 JMY KAT6A KATNB1 KCNA1 KCNB2 KCNH2 KCNMB4 KPNA1 KRT19 LALBA LCAT LCK LDB1 LDLRAP1 LHB LIMA1 LRRC4C LYN MAGT1 MAP3K12 MAP3K4 MAPK12 MAPRE1 MAT2B MDFI MDFIC MDM2 MDM4 ME1 MED12 MED14 MED30 MGAM MIA3 MID1 MIS12 MOAP1 MTMR7 MUC20 MVP MYH7 MYOZ1 NAGK NAP1L4 NAPA NBN NCBP2 NCK1 NCK2 NDUFS1 NDUFS4 NF1 NF2 NFAM1 NLGN1 NLRC3 NLRP12 NLRP3 NOTCH2 NOX4 NPC1 NPM1 NPM2 NPR1 NPY NSD1 NTHL1 NUDT4 NUDT5 NUP160 OCA2 OGT OPRK1 ORAI1 PAICS PAK1 PARD3 PARN PCDH12 PCDHB14 PCDHB5 PDPK1 PEA15 PEX14 PEX6 PF4 PGLYRP1 PI4KA PICK1 PIGB PIGF PIGG PKN1 PLP1 PML POP4 PPARA PPT1 PRPF31 PTEN PTGES PTGS1 PYCARD PYCR1 PYDC1 PYGM QRFP RAB35 RAB3A RABEPK RACGAP1 RAD51D RAD52 RAD54B RASA1 RGS12 RGS3 RHOB RHOT1 RLBP1 RNASEH1 ROBO1 RPA4 RPS14 RSF1 S100A7 S1PR4 SAG SARS2 SASS6 SCG5 SCNN1G SEMA3B SET SFTPD SIGIRR SIRT5 SLA2 SLC16A4 SLC1A1 SLC22A6 SLC25A12 SLC25A14 SLC26A4 SLC35A2 SLIT2 SMAD2 SMC1A SMC4 SMG1 SMS SMUG1 SNAP29 SNAPC4 SPHK1 SPINK5 SPRED2 SPRR2G SRSF1 SSTR2 ST8SIA3 STON1 STX18 STX1A STX7 SULT1A2 SYT1 TAF1 TAOK2 TAS1R3 TAS2R14 TBX3 TBX5 TGFB1 TGM3 THY1 TIMELESS TIMM10B TIMM17B TINAG TIPIN TLN2 TLR9 TMPRSS3 TMSB4Y TNFSF14 TNNT2 TP53 TRAF2 TRIM15 TRO TRPV5 TSC1 TTF2 TTN TUBE1 TUFM UCP3 UPF1 UPK2 UQCRC2 VLDLR WASF3 YWHAH ZIC1
Column: pone.0123047.s004.xlsx-Table_S3_C5_BP_trt_5_-_trt_0-Unnamed_23
Caption: Romer Biological Process gene set analysis comparing 5 mg/kg morphine (trt5) to control (trt0).(XLSX)  Click here for additional data file

Genes (507): ABCC5 ACOT8 ACOT9 ADIPOR2 ADORA1 ADORA2B ADRA1B ADRA1D ADRA2A ADRB3 AGER AGGF1 AGTR2 AIFM1 AIFM3 AIMP1 AIPL1 AKAP4 AKAP9 AKR1C1 AKR1C3 AKR1D1 AKT1S1 ALDOB ALG1 ALOX15 ALS2 AMFR AMIGO2 ANG ANGPTL3 ANGPTL4 ANXA1 AOAH AOX1 AP1M2 AP3B1 AP3M1 AP3S2 AP4M1 APAF1 APBA1 APBB1 APBB2 APCS APLN APOA4 APOA5 APOE AQP7 AQP9 ARF6 ARFIP1 ARHGAP27 ARHGAP29 ARHGAP5 ARHGEF10L ARHGEF11 ARHGEF2 ARID1A ARID5A ARPC5 ASGR1 ASRGL1 ASTL ATF4 ATF6 ATF7 ATG4C ATP1A1 ATP5IF1 ATP6V1F ATP7A ATRIP AURKA AURKC AVEN AVPR1B B3GALNT1 B4GALNT2 BAAT BAG1 BAG4 BAK1 BAP1 BAX BCAT1 BCKDHA BCL2L1 BCL3 BCL6 BDKRB1 BDKRB2 BET1 BIRC5 BLM BLNK BMAL1 BMP15 BMP2 BMP4 BMP6 BMP7 BMPR1A BNIP3L BOLL BRCA1 BRIP1 C1GALT1 CABP4 CADM1 CALCA CALCRL CAP1 CARD10 CARD8 CARD9 CARTPT CASP2 CASR CBL CBLN1 CCKBR CCL19 CCL21 CCL5 CCNA2 CCND3 CCS CD164 CD24 CD27 CD28 CD37 CD40 CD40LG CDA CDC16 CDC20 CDC37 CDCA5 CDH1 CDK11B CDK5R1 CDKN1A CDKN2A CDKN2C CDKN2D CDT1 CDY1 CEBPG CELA3A CEP57 CERS1 CETP CHAF1B CHKA CHST6 CHST9 CIT CLASP2 CLCNKB CLDN3 CLEC5A CLEC7A CLN3 CLOCK COG7 COL4A2 COL4A3 COL6A3 COMMD7 COPA COPS5 COQ2 CPA2 CRABP2 CRYAB CSF1 CSTF1 CTPS1 CUL2 CUL3 CUL5 CX3CL1 CXXC5 CYFIP1 CYTIP DAXX DAZL DCK DDO DEFB103A DEK DHCR24 DHX15 DHX38 DIABLO DIO1 DNAJC1 DRD1 DRD2 DTX1 DUSP16 DUSP22 DYRK1A EBI3 ECH1 ECM1 EEF1E1 EGF EGFR EIF1 EIF2AK3 EIF2B1 EIF2S3 EIF3F EIF5A ELF3 ELF4 ENPP7 EP300 EPAS1 EPGN ERCC1 ERCC2 ERCC3 ERCC6 EREG ERGIC3 ETNK1 ETS1 F2 F2R F2RL3 F5 FAF1 FAH FASTKD4 FBXO22 FBXO5 FGD2 FGD6 FNTA FOXC2 FOXD3 FOXG1 FOXL2 FOXP3 FPR1 FTCD FURIN FYN GAD2 GBGT1 GCK GCLC GDF5 GDNF GEMIN5 GHRHR GHRL GHSR GIPR GLI1 GLI2 GLMN GMPR GMPS GNAI2 GPX3 GRB7 GRM8 GSN GTF3C4 GTPBP4 GULP1 GYS2 HACD3 HACL1 HAO2 HDAC11 HDAC6 HDAC7 HEXIM2 HMGA1 HOMER1 HPRT1 HS3ST3B1 HS3ST5 HSD3B1 HTR7 IFI16 IFNB1 IFNK IFNL1 IL10 IL12A IL12B IL20 IL31RA IL4 IL7 INHA INHBA INHBB INSR IPO5 ITGA10 KCNA10 KCNC1 KCNIP2 KCNMB4 KIAA1217 KLK8 KPNA1 KPNA2 KRT1 LAMTOR5 LAT LDB1 LDLR LEP LHCGR LPCAT1 LRP1B LTB MAFB MALT1 MAN1A2 MAP2K4 MAP3K13 MAP3K7 MAPK12 MAPT MAT2B MBNL1 MDM2 MED13 MED16 MED4 MFN2 MIOX MOCS2 MPST MYH9 MYLIP NAA10 NANP NAPG NAT8 NCAPH NCK1 NCK2 NDST1 NDUFA13 NDUFS5 NEK11 NEXN NF2 NFKBIE NHEJ1 NLGN1 NLRC3 NLRC4 NLRP12 NLRP2 NLRP3 NOD2 NOTCH1 NOTCH4 NOX5 NPC2 NPPA NSD1 NT5C NUAK2 NUP107 NUSAP1 OLA1 ORAI1 OXER1 PAICS PAK1 PARD6B PCDHB16 PCDHB6 PCYT1B PDK1 PECAM1 PEX14 PEX6 PEX7 PF4 PGLYRP2 PHB1 PI4KB PIGC PIGG PIGH PIK3R1 PIM2 PKN1 PLCE1 PLN PMAIP1 POFUT1 POLL POP4 PPARD PPEF1 PPIA PPOX PRKCG PSAP PTGES3 PTPRC PYDC1 PYGB RAC1 RACGAP1 RAD1 RAD17 RAD52 RAD54B RASA1 REC8 RELA REN RGS14 RGS4 RHOT2 RIMS1 RNASEH2A RND1 ROBO2 RPS14 RRP9 RSF1 RUNX1 RXRA SCAF11 SEMA4F SGK1 SHH SIRT1 SLC16A5 SLC1A2 SLC22A7 SLC25A13 SLC34A1 SLC35A3 SMARCA5 SMC4 SMG5 SNAI2 SNAP25 SNAPC5 SNCAIP SOD1 SPHK1 SPO11 SQSTM1 SRGN SRI SRSF10 SSB ST8SIA5 STC1 STON2 STX5 SUMO1 SURF1 SYK TAC1 TAS1R2 TAS2R14 TAS2R16 TDG TERF2 TGFA TGFB2 TIMM23 TINAG TIPIN TMED10 TMX1 TNFRSF1A TONSL TP73 TRAF6 TREH TRIM14 TSC1 TUBE1 TXNIP UPF1 UPK3A UQCRH UXT VANGL2 VAPB VCL YJU2B ZAP70 ZNF675 ZW10
Column: pone.0123047.s004.xlsx-Table_S3_C5_BP_trt_5_-_trt_0-Unnamed_24
Caption: Romer Biological Process gene set analysis comparing 5 mg/kg morphine (trt5) to control (trt0).(XLSX)  Click here for additional data file

Genes (495): ABCC6 ACOT9 ACOX2 ADM ADORA2A ADORA3 ADRA1D ADRA2A ADRB2 AGRN AGXT AHR AHSG AIMP1 AIPL1 AKT1 AKT1S1 AKTIP ALB ALDH5A1 ALDH9A1 ALDOC ALOX5AP AMH AMPD3 AMY1B ANAPC11 ANAPC2 ANGPTL4 ANGPTL7 ANK3 ANOS1 ANXA1 AOAH AOC3 AP3B1 AP3B2 AP3S2 APAF1 APBA1 APBB2 APC APCS APEX1 APOA1 APOA4 APOA5 APOBEC3F APOE AQP9 ARAP3 ARFIP2 ARHGAP4 ARHGDIA ARHGDIB ARHGEF11 ARID1A ARID4A ARID5B ARPP19 ARR3 ASF1A ASIP ASS1 ATF6 ATF7IP ATG4A ATG4D ATG7 ATP1A2 ATP2C1 ATP7A ATP7B ATP8A2 ATRX AURKC AVPR2 B3GALT2 B3GALT6 B4GALT7 BAG1 BAG4 BARD1 BAX BBOX1 BCAT1 BCKDHB BCL2 BCL2L10 BCLAF1 BCR BDKRB2 BIRC2 BIRC5 BLM BMP4 BMP7 BMPR1B BMPR2 BMX BNIP3 BNIPL BOLL BPTF BRCA1 BUD31 BYSL CACNA1F CADM1 CALCA CANX CAP1 CAP2 CARTPT CASP1 CASP3 CASP8AP2 CBLN1 CBY1 CCDC88A CCL1 CCL11 CCL22 CCL8 CCN2 CD209 CD24 CD276 CD28 CD2AP CD3E CD40LG CD47 CD81 CDC23 CDC6 CDHR2 CDK10 CDK6 CDKN1A CDKN1B CDKN2AIP CDKN2B CDKN2D CDY2B CEBPG CECR2 CELA3B CELSR1 CEP57 CERS5 CFLAR CHEK1 CHMP1A CHPT1 CHST7 CLDN16 CLDN4 CLEC7A CLN5 CLPX CNKSR1 CNTROB COG2 COL4A3 COPB1 COPS3 COQ3 CREB5 CREBZF CRTAM CSF1 CSGALNACT1 CSRP3 CSTF2 CTRL CUL3 CUL4A CUL7 CX3CR1 DARS1 DCK DCTD DDI2 DERL1 DHRS2 DHX38 DIO2 DLL1 DNAJB6 DNMT1 DPF2 DPH3 DPYSL5 DRD5 DUSP6 DYRK2 DYRK3 ECHS1 ECM1 ECT2 EDN2 EEF1E1 EFTUD2 EGFR EIF1B EIF2AK4 EIF2B2 EIF2B5 EIF3A EIF3G EIF5A EMCN EPGN ERBB2 ERC1 ERCC3 ERCC4 ERCC8 EREG EXOC5 F2R F2RL2 F5 F7 FADS1 FAF1 FARP2 FBXL4 FBXO7 FCN1 FGD4 FOXC1 FOXH1 FOXN3 FOXO3 FOXP2 FOXP3 FST FURIN GAD1 GATA3 GCLC GCLM GCSH GDF9 GEMIN6 GHRH GHRL GHSR GIPR GLI1 GLI2 GLMN GLTP GNAI2 GPAA1 GPR143 GPX1 GTPBP4 H1-7 HACD3 HADHB HAND1 HCLS1 HDAC2 HDAC7 HDAC9 HIF1A HIP1 HIPK3 HMGB1 HMGB2 HOMER2 HPRT1 HS3ST5 HS6ST1 HSD3B7 ICOSLG ID1 IDO1 IFNK IFNL1 IFNLR1 IFT57 IL10 IL12A IL12B IL17F IL20 IL22RA2 IL31RA IL4 IL5 IL6 INHA INHBA ISG20 ITGA11 KATNB1 KCNA2 KCNC3 KCNJ12 KLF4 KNG1 KPNA1 KPNA2 KPNA3 LAMTOR5 LAT2 LAX1 LEP LIF LIMA1 LRP2 LRRC4C LYN MALT1 MAN1C1 MAP2K4 MAP3K10 MAP3K20 MAP3K3 MAP3K7 MARK4 MBNL1 MC4R MEA1 MED14 MED17 MFN2 MGAM MIPEP MOCOS MTNR1A MYEF2 MYL6 MYLIP NAE1 NAP1L1 NCK1 NCK2 NDC80 NDUFA13 NDUFS7 NF1 NFAM1 NFE2L1 NFKBIL1 NHERF4 NLRP2 NLRP3 NME1 NME2 NOD1 NPC1L1 NPLOC4 NPM1 NPR2 NRCAM NRP1 NSD1 NUDT4 NUP133 OAZ1 ORAI1 PAFAH1B1 PARD3 PBX3 PCBP4 PCDHB2 PCDHB9 PCSK9 PCYT1B PDCD4 PDK2 PEMT PFKFB1 PGLYRP3 PHB1 PIGA PIGF PIGH PIGK PIK3R3 PLA2G1B PLG PLN PNKP POMGNT1 PPARA PPARGC1A PPARGC1B PPEF2 PPOX PPT1 PREX1 PRG3 PRKCI PRKN PTGS1 PTPRC PYCARD PYGM RAC1 RAD1 RAD17 RAD23A RAD51 RAD54B RAD9A RAE1 RASA1 RGS16 RIDA RINT1 RNASET2 RND1 RO60 RPH3AL RPS14 RRP9 RSF1 RYR1 SCIN SERINC1 SET SETX SF1 SFTPD SHH SIGIRR SIRT4 SLC16A6 SLC17A2 SLC1A3 SLC22A8 SLC25A15 SLC34A2 SLC35A3 SLC35B4 SLIT2 SMARCB1 SMG6 SOCS1 SOD1 SPINK5 SPO11 SPRED1 SRGN SRI SRSF12 STC2 STUB1 STX16 STX1A SULT1B1 SUN2 TACR1 TAOK2 TAS1R3 TAS2R16 TAS2R3 TBX3 TBXT TENT4A TERF2IP TGFB2 THG1L THTPA TIMM44 TMSB4Y TNF TNNC1 TNP1 TOB2 TP53 TRAT1 TRIP6 TRO TSPO TTN UGCG UMPS UQCRB USE1 UXT VANGL2 VCP VPS4B WRNIP1 WWP1 ZFYVE16 ZW10 ZWINT
Column: pone.0123047.s004.xlsx-Table_S3_C5_BP_trt_5_-_trt_0-Unnamed_25
Caption: Romer Biological Process gene set analysis comparing 5 mg/kg morphine (trt5) to control (trt0).(XLSX)  Click here for additional data file

Genes (474): ABCC8 ACOX1 ACOX3 ADRA1A ADRA2A ADRB2 ADRB3 AEBP1 AGPAT1 AGRP AIFM1 AK5 AKAP5 AKR1B1 AKR1C1 AKT1 AKT1S1 AKT2 ALAD ALAS2 ALB ALOX12 ALS2 AMH AMHR2 AMT ANG ANLN ANXA1 ANXA4 AOC3 AOX1 AP3B2 AP3D1 APBA1 APBA2 APC APEX1 APH1A APOA1 APOA2 APOBEC3F APOBEC3G APOE APOF APOL3 APPL1 ARAP1 ARF6 ARFGAP3 ARHGAP10 ARHGAP5 ARHGDIB ARID1A ARID4A ARID5A ARPP19 ATF4 ATF7IP ATG4B ATOH1 ATP1A3 ATP2B2 ATP5IF1 ATP6AP2 ATP6V0A2 ATP6V1H ATP7B ATRX ATXN3 AZU1 B3GALT4 B3GNT8 BAG4 BARD1 BAX BBC3 BCAR1 BCAT1 BCKDK BCL10 BCL2 BCL2L1 BCL2L2 BCOR BIRC5 BLK BMAL1 BMP4 BMP7 BNC1 BNIP3 BNIP3L BOLL BPTF BPY2 BRCA1 BRCA2 BRS3 BRSK1 BUD31 C3AR1 CADPS CAMKK2 CAP2 CAPG CARD11 CASP7 CASP8 CASP9 CBL CBLC CBY1 CCKBR CCL11 CCL18 CCL2 CCL23 CCL4 CCR2 CD24 CD28 CD34 CD4 CD47 CD79A CDC16 CDC25B CDC42 CDK11A CDK2 CDK5R1 CDKN1B CDKN2A CDKN2C CDYL CEBPG CENPF CEP290 CHEK2 CHIT1 CHPT1 CHRD CHRNA1 CHRNA7 CHST8 CHUK CIB1 CLDN5 CLN3 CLN6 CNTN4 COG3 COPB2 COQ7 CREBBP CREBZF CRIPTO CRNN CRTAM CRTC1 CSGALNACT2 CSTF3 CTF1 CTSE CUL4A CUL5 CXCL12 CXCL9 DAZ1 DCBLD2 DCT DCTD DERL2 DHRS4 DNAJA1 DOK1 DPH3 DR1 DRD5 DTX1 DUSP16 DUSP8 DYRK3 EBI3 ECE2 ECT2 EDNRA EEF1D EFTUD2 EGF EIF2A EIF2B1 EIF2B3 EIF3B EIF3H EIF5A ELAVL4 EMCN ENTPD4 EP300 EPGN ERCC5 EREG ETS1 EXO1 F2 F2RL2 F2RL3 F7 F8 FADD FAM3D FBXO22 FCN2 FECH FEZ1 FGD5 FGF2 FLNA FOXD3 FOXO4 FOXP3 FZR1 GAD2 GBF1 GCLC GCLM GDF10 GEMIN7 GFI1B GHRL GHSR GLA GLDC GLI2 GLMN GLP1R GLRX2 GML GNG3 GOT2 GPAA1 GRHPR GSN HAND2 HAO1 HCLS1 HDAC3 HDAC8 HIPK2 HOMER3 HPGD HS3ST5 HS3ST6 HS6ST1 HSP90B1 ID2 IFI16 IFNB1 IFNK IFNL1 IFRD1 IGF1R IKBKG IL12A IL12B IL18 IL2 IL22RA2 IL27 IL3 IL4 IL6 IL7 IL7R IMPA1 INHA INHBA IRAK3 ITGA2 ITLN1 IVL JAG2 KCNA3 KCNC4 KCNQ1 KLK8 KPNA2 KPNA3 KPNA4 KRT1 LATS1 LAX1 LCK LEP LEPR LIG1 LMO4 LMTK2 LRP3 MACROH2A1 MAFB MALT1 MAP1S MAP2K7 MAP3K11 MAP3K7 MAP3K9 MAPRE1 MAPT MAT2B MCHR1 MCM3 MED16 MED23 MGAT4A MID1 MKKS MOAP1 MOCS2 MPV17 MYEF2 MYH11 MYL6B MYO16 NAP1L2 NCK2 NCR1 NDUFS8 NEK6 NF1 NF2 NFE2L1 NLGN1 NLRC3 NLRP12 NLRP3 NOD1 NOD2 NOTCH1 NPC1L1 NPY NQO1 NRDC NRP2 NSUN2 NTHL1 NUP160 OAZ2 OPN4 OTOF PCDHB3 PCNP PCYT2 PDK3 PDSS1 PEX1 PFKL PGGT1B PGLYRP4 PI4K2A PICK1 PIGB PIGG PIGK PIGO PITX2 PKN1 PLPP1 PML POMT1 POU4F1 PPARD PPARG PPARGC1A PPAT PPM1B PPP1R9B PPT1 PRDX3 PRG3 PRKN PRMT7 PTEN PTGS1 PTPRC PYDC1 PYGB RAB6C RAC1 RAD21 RAD23B RAD9A RALBP1 RBFOX2 REC8 REPS2 RGS2 RHOF RRP9 RYR1 RYR3 S100A11 SART1 SCIN SCUBE1 SF3A1 SFRP5 SGMS1 SIAH1 SIGIRR SIK2 SIRT1 SIRT5 SLA2 SLC16A7 SLC17A3 SLC1A3 SLC1A4 SLC23A1 SLC25A22 SLC26A2 SLC34A3 SLC37A4 SMAD3 SMG1 SMG7 SOD1 SPACA3 SPAM1 SPI1 SPN SPRED2 SRI SRSF5 ST3GAL2 STIM2 STX5 SUMO1 SUPT7L SYCP1 TAOK3 TARBP2 TAS2R14 TAS2R4 TAS2R43 TBX3 TGFB1 TGFB2 TIMELESS TINAG TIPIN TKTL1 TLR6 TMED10 TNFRSF1A TNNC2 TOMM22 TPPP TRNT1 TSPO TTN TULP4 TYR UBE2N UNG UQCRC1 USP9X WWP2 YKT6 ZIC1 ZNF143 ZWINT
Column: pone.0123047.s004.xlsx-Table_S3_C5_BP_trt_5_-_trt_0-Unnamed_26
Caption: Romer Biological Process gene set analysis comparing 5 mg/kg morphine (trt5) to control (trt0).(XLSX)  Click here for additional data file

Paper: PMC4386824 (part 19 of 41)
